Paper: PMC11876604
Source: Rummagene, which extracts columns of genes from supplementary tables. Genes are given as human symbols even where the study used another organism, and not in the table's order.

Column: 41467_2025_56279_MOESM3_ESM.xlsx-Sheet30-Unnamed_2
Genes (74): CCR7 MMP19 IL1A TNFSF8 CD36 IL6 FAM20C MITF IRF5 FCER2 IRF1 NOS2 IRF4 PDCD1LG2 DHRS9 CCL18 MMP14 TGFB1 LYVE1 VTCN1 FN1 VEGFC CD200R1 CCL4 FABP5 PPARG NRP1 MMP9 ARG1 VEGFB SPP1 CD80 CXCL10 VEGFD CLEC7A LPL CD86 CTSD FASLG VEGFA MRC1 CCL17 CCL24 LRP1 IL10 WNT7B IL4R ARG2 KYNU CCL5 CSF1R CCL20 TGFB2 LIPA CXCL11 EGF CD40 CCL22 CD274 CD276 CCL13 TNFSF12 DOCK3 TGFB3 CTSA FABP4 CTSB IDO1 MARCO CXCL9 MSR1 CD163 SPOCD1 IL1B
